Paper: PMC9408857
Gene lists read by software from the paper's tables and supplementary files (Rummagene). Names were converted to human gene symbols, whatever the organism studied; row order is not kept.

Column: ijms-23-09125.nxml--Acronym; ijms-23-09125.nxml--Unnamed_0; ijms-23-09125.nxml--Gene_Symbol
Caption: Thermo Fisher Scientific, Waltham, MA, USA. The primer specification is shown in Appendix A, **Table A4**  The sequence of primers used in the PCRLINC02029Gene symbol18s rRNAAHRRARCATP1B2BPIFA2CCL22CYP1B1CYP1B1-AS1EDC3EEF1A2ENPEPIRF4ME1NCF1RASD1RMDN2-AS1TIPARP
Genes (14): AHRR, ARC, ATP1B2, BPIFA2, CCL22, CYP1B1, EDC3, EEF1A2, ENPEP, IRF4, ME1, NCF1, RASD1, TIPARP
